Paper: PMC7034680
Gene lists read by software from the paper's tables and supplementary files (Rummagene). Names were converted to human gene symbols, whatever the organism studied; row order is not kept.

Column: medi-99-e19120-s005.xlsx-Sheet1-Gene_name
Caption: Supplemental Digital Content
Genes (143): ACE, ACTN1, ADAMTS18, ADIPOQ, ADIPOR1, ADRA2A, ADRB3, AHSG, AKR1A1, ALDH7A1, ALPL, APC, APOE, AR, BDNF, BGLAP, BMP2, BMP4, CALCA, CALCR, CASR, CCL2, CCR2, CD36, CD38, CD40, CD40LG, CD44, CD80, CER1, CFD, CIITA, CNR2, COL1A1, COL1A2, COMT, CRTAP, CRY2, CYP17A1, CYP19A1, CYP1A1, CYP1B1, CYP3A4, DCAF13, DCAF6, DKK1, DNM3, ENPP1, ESR1, ESR2, FDFT1, FDPS, FGF2, FGFR2, FLNB, FSHR, GH1, GHR, GHRH, GIPR, GNRH1, GPC6, GPX1, GREM2, GSR, GSTM1, GSTM3, GSTP1, HLA-A, HLA-B, HSD11B1, IBSP, IFNG, IGF1, IL10, IL15, IL17A, IL17F, IL1A, IL1B, IL1RN, IL21R, IL6, ITGA1, ITGB1, KIT, KL, LEP, LEPR, LRP5, LRP6, LTBP3, MEF2C, MITF, MMRN1, MTNR1B, NOS3, NR3C1, P2RX4, P2RX7, P4HB, PBX1, PCNA, PER1, PLIN1, PPARG, PTCH1, PTH, PTH1R, PTHLH, RUNX2, SAA1, SEMA7A, SERPINE1, SFRP1, SFRP4, SMAD2, SOD2, SOST, SP7, SPARC, SPP1, STAT1, TANK, TGFB1, THSD4, THSD7A, TLR4, TNF, TNFRSF11A, TNFRSF11B, TNFRSF1B, TNFSF11, TP53, UGT2B17, VDR, WLS, WNT1, WNT16, WNT3A, WNT4, WNT5B, WRN

Column: medi-99-e19120-s001.xlsx-Sheet1-Gene_symbol
Caption: Supplemental Digital Content
Genes (199): ACE, ACTN1, ADGRV1, ADIPOQ, ADIPOR1, ADRA2A, ADRB3, AHSG, AKAP13, AKR1A1, ALOX12, ALPL, ANXA2, APC, APOE, AR, ARHGEF3, ATP6V1G1, BDNF, BGLAP, BMP15, BMP2, BMP4, CA10, CA8, CALCA, CALCR, CASR, CCL2, CCR2, CD36, CD38, CD40, CD40LG, CD44, CD80, CER1, CFD, CIITA, CLCN7, CLDN14, CLEC16A, CLEC2D, COL1A2, COMT, CPT1A, CYP17A1, CYP19A1, CYP1A1, CYP1B1, CYP24A1, CYP3A4, DCAF13, DCAF6, DNM3, ENOSF1, ESR1, ESR2, ESRRG, FDFT1, FDPS, FGF2, FGFR2, FLNB, FLT3, FOXC2, FOXL1, FRZB, FTCDNL1, GALNT3, GC, GH1, GHR, GHRH, GIPR, GNRH1, GPX1, GREM2, GSR, GSTM3, GSTP1, HLA-A, HLA-B, HSD11B1, IBSP, IFNG, IGF1, IL10, IL15, IL16, IL17A, IL17F, IL1A, IL1B, IL1RN, IL21R, IL6, ITGA1, ITGB1, ITLN1, JAG1, KIT, KL, LCT, LEP, LEPR, LRP5, LRP6, LTBP3, MARK3, MECOM, MEF2C, MGP, MIMS1, MITF, MMP14, MTHFR, MTNR1B, MVK, NOS3, NPPB, NR1I3, NR3C1, OSCAR, P2RX4, P2RX7, P4HB, PBX1, PCNA, PDE4D, PDLIM4, PER1, PLIN1, PLS3, PLXNA2, PON1, PON2, PPARG, PRDM6, PROP1, PTCH1, PTH, PTH1R, PTHLH, PTN, PUM1, QPCT, RPL31, RSPO3, RUNX2, SAA1, SATB2, SEMA7A, SERPINE1, SFRP1, SFRP4, SHBG, SLC22A11, SLC6A4, SMAD2, SNCA, SOD2, SOST, SOX4, SOX6, SP7, SPARC, SPP1, SPRY1, STAT1, TANK, TESMIN, TGFB1, TGFBR3, THSD4, TLR4, TNF, TNFRSF11A, TNFRSF11B, TNFRSF1B, TNFSF11, TP53, TRPS1, TUBA1B, TWIST1, UGT2B17, VDR, VKORC1, VPS13B, WLS, WNK4, WNT1, WNT3A, WNT4, WNT5B, WRN, XXYLT1, ZBTB40, ZNF423
